Paper: PMC11372130
Gene lists read by software from the paper's tables and supplementary files (Rummagene). Names were converted to human gene symbols, whatever the organism studied; row order is not kept.

Column: 41598_2024_71722_MOESM2_ESM.xlsx-Supplementary_Table_1-Unnamed_3
Genes (1538): A2ML1 AAGAB AARD ABCA1 ABCA13 ABCA2 ABCB8 ABCC11 ABCC8 ABCF3 ABCG1 ABCG4 ABHD1 ABHD3 ABI3BP ABL1 ABR ABRAXAS2 ABTB3 ACAN ACE ACKR5 ACP1 ACP4 ACTG2 ACTN1 ACTR10 ACTR3B ACTRT3 ADAM12 ADAM2 ADAM22 ADAMTS17 ADAMTS2 ADAMTS20 ADAMTS3 ADAMTS4 ADAMTS7 ADARB2 ADCY1 ADCY8 ADCYAP1R1 ADGRA2 ADGRB3 ADGRG6 ADM2 ADNP2 ADRA2B ADRA2C ADRB3 AEN AFAP1L1 AFF3 AFP AGAP2 AGAP3 AGBL5 AGGF1 AGO2 AHCTF1 AHNAK2 AIMP2 AJUBA AKAP13 AKIRIN1 AKR1D1 AKT3 ALAS2 ALG6 ALMS1 ALOX12B ALOX15B ALS2 ALS2CL AMOTL1 AMPD2 ANGEL1 ANK3 ANKDD1A ANKDD1B ANKFN1 ANKFY1 ANKIB1 ANKRD2 ANKRD39 ANO7 AP2S1 APBA1 APLP2 APOA4 APOB APOBEC2 APOH APOL5 AQP2 AQP8 ARAP1 ARHGEF10 ARHGEF12 ARHGEF15 ARHGEF17 ARHGEF18 ARHGEF33 ARID5B ARL13B ARMC9 ARMH4 ARSB ASPA ASPDH ASPM ASPNAT ASTN2 ASXL3 ATAD2 ATF2 ATF6 ATG2A ATG4B ATP10B ATP11C ATP1A1 ATP1A2 ATP5MF-PTCD1 ATP6V0A2 ATP7B ATP8A2 ATP8B4 ATP9A ATP9B ATR ATXN1 ATXN3 ATXN7 ATXN7L1 AURKA AVPI1 AXDND1 B3GALT1 B3GNT8 BATF2 BAZ2A BBS10 BBX BCAP29 BCL6B BCL9L BCO1 BCR BEGAIN BHLHE22 BHLHE40 BIRC6 BLM BLTP1 BNC1 BNIP3L BOD1L1 BRCA2 BRD9 BSN BTBD2 BTBD7 BTN1A1 BUB1 BUB3 BUD13 BYSL C10orf120 C10orf71 C11orf24 C17orf107 C1orf115 C1orf198 C2CD3 C3 C3orf70 C8orf82 C9orf78 CA8 CACHD1 CACNA1A CACNA1E CACNA1G CAMK1 CAMK4 CAMKK1 CAMKK2 CAMSAP1 CARD10 CARD11 CARMIL3 CASS4 CATSPER2 CBL CBLC CBLL1 CC2D2A CCAR1 CCDC112 CCDC127 CCDC141 CCDC150 CCDC171 CCDC172 CCDC191 CCDC61 CCL21 CCL27 CCNT1 CCP110 CCR10 CD14 CD276 CD300E CD320 CD59 CDC14B CDC14C CDC42BPA CDC42BPB CDH12 CDH16 CDH17 CDH23 CDHR2 CDK11B CDK15 CDK17 CDK5R2 CELSR3 CEP112 CEP126 CEP170B CEP295 CEP68 CEP72 CEP78 CETP CFAP157 CFAP20DC CFAP74 CFAP77 CFAP99 CFH CGB8 CGNL1 CHD3 CHD7 CHD9 CHEK1 CHERP CHGB CHI3L1 CHL1 CHMP1B CHMP4C CHPF2 CHPT1 CHRD CHRM1 CHRM3 CHRNA2 CHRNB4 CIB1 CIC CIITA CISD2 CLCA4 CLDN7 CLEC3A CLEC4E CLEC7A CLIC3 CLIC6 CLIP1 CLRN1 CLVS1 CMYA5 CNGA2 CNNM1 CNOT1 CNOT7 CNST CNTN3 CNTN6 CNTNAP1 CNTNAP3 CNTNAP3B CNTNAP4 CNTNAP5 CNTROB COA7 COL14A1 COL25A1 COL28A1 COL2A1 COL3A1 COL4A4 COL6A3 COL6A5 COL6A6 COMP COQ6 CORIN CORO2A CORO7 CORO7-PAM16 CPAMD8 CPB2 CPLANE1 CPN2 CPNE2 CPOX CPS1 CPSF7 CRABP2 CRACD CREBZF CRIPT CROCC CROT CSDE1 CSK CSMD1 CSMD3 CSNK1A1L CSNK1G2 CTNNA3 CUL5 CUX2 CWC22 CYB5R4 CYLC1 CYP11A1 CYTH1 CYTH3 DACT1 DACT2 DAGLA DAPP1 DCAF5 DCDC2C DCHS2 DCP2 DCSTAMP DCTN1 DDC DDX24 DDX50 DENND2A DENND5B DERA DGCR2 DGCR8 DGKE DGKI DHFR2 DHX36 DHX57 DHX9 DISC1 DLGAP2 DMKN DNAH10 DNAH11 DNAH12 DNAH17 DNAH5 DNAH6 DNAH8 DNAH9 DNAJB5 DNAJB8 DNAJC18 DNER DNM1 DNM3 DNTT DOCK2 DOCK3 DOCK9 DOHH DOK1 DOK6 DOK7 DOLK DPAGT1 DPP10 DPP9 DPY19L2 DSC1 DSCAM DSCAML1 DSG4 DST DUS2 DUS4L-BCAP29 DYM DYNC2LI1 DYNLT2 EBF2 ECEL1 ECM2 ECT2L EDNRB EDRF1 EFCAB5 EGFLAM EHD1 EHHADH EIF2AK4 EIF3D EIF3J EIPR1 ELFN2 ELL2 ELP1 EML3 ENOSF1 ENTPD2 EP400 EPB42 EPC1 EPC2 EPG5 EPHA1 EPN2 EPRS1 EPS8L1 EPS8L3 EPX ERBB3 ERCC6L2 ERCC8 ERG ERICH6B ERMN ESRP2 ETV7 EVI2B EVI5L EXO1 EXOC4 EYS FAM181A FAM186A FAM187A FAM194C FAM81B FAM89A FANCG FAT1 FAT3 FBN1 FBXL18 FBXW4 FCGBP FCMR FER FGD2 FIBCD1 FIZ1 FKBP5 FKBP9 FLT4 FMC1-LUC7L2 FMO2 FN1 FNDC9 FOXM1 FOXN3 FOXQ1 FREM1 FREM3 FREY1 FRRS1 FSCN1 FTSJ3 FXYD6 FYB1 GAB2 GABRB2 GABRG1 GAK GAL3ST1 GALNT12 GALNT17 GALNT18 GANC GARIN3 GARRE1 GAS2L1 GATA6 GCFC2 GCK GCN1 GCNT3 GDPD4 GEMIN4 GEMIN5 GFRA1 GGA1 GGN GGT7 GH1 GINS3 GIP GJB3 GK5 GLG1 GLI3 GLIS2 GLIS3 GLT8D2 GNA11 GNA15 GNL3 GNPDA2 GOLGA3 GOLGA6L2 GOSR1 GP2 GPAT4 GPATCH11 GPHB5 GPR141 GPR150 GPR155 GPR17 GPR37L1 GPR84 GRB2 GRIA1 GRIK4 GRIN2C GRIN2D GRIN3A GRM6 GSAP GTF2A1L H1-2 H4C12 HABP2 HACD4 HACL1 HARBI1 HAVCR1 HAX1 HCAR1 HCAR3 HCK HDAC4 HDAC7 HDGFL2 HEATR4 HECTD4 HECW1 HECW2 HEG1 HELLS HELZ2 HEMGN HEPACAM2 HERC1 HERC2 HERC6 HEY1 HEY2 HID1 HIF1AN HIVEP1 HIVEP2 HIVEP3 HK3 HMCN1 HMCN2 HMGN3 HMHB1 HNRNPA0 HNRNPCL2 HNRNPDL HOMEZ HS3ST4 HSD17B4 HSDL2 HSF4 HSPG2 HSPH1 HTR3A HTRA1 HTT HYDIN ICOS ID4 IDUA IFT172 IFT88 IGDCC3 IGF1R IGF2BP2 IGFN1 IGSF3 IKZF3 IL12RB1 IL16 IL18R1 IL1B ILDR1 ILDR2 ILF3 IMPA2 INCENP INF2 ING1 INKA1 INSIG2 INSYN2B INTS14 INTS5 IQCK IRF2BPL IRF7 IRX2 ISLR2 ITGA5 ITGAV ITGB2 ITIH1 ITIH6 ITPR2 ITPR3 ITPRIPL2 JAG1 JAK3 JAM3 JMJD7 JMJD7-PLA2G4B JPH1 JPH2 KAT6B KATNIP KCNB2 KCNF1 KCNH3 KCNH7 KCNIP2 KCNJ16 KCNJ3 KCNK12 KCNK15 KCNK3 KCNN3 KCNN4 KCNQ3 KCNS1 KCP KCTD10 KCTD16 KCTD19 KCTD8 KDM1B KDM2A KDSR KIAA0232 KIAA1210 KIAA1549 KIDINS220 KIF16B KIF24 KIF26B KIF5A KLC1 KLF12 KLHL1 KLHL26 KLHL5 KMT2B KMT2D KMT2E KRT3 KRT35 KRT79 KRT8 KRTAP19-6 KRTAP20-3 KRTAP23-1 KRTAP24-1 KRTAP5-4 KSR1 KSR2 LAMA1 LAMB1 LAMB3 LAMC3 LARS1 LASP1 LDB3 LDLR LEFTY1 LEMD2 LGR5 LHFPL1 LHX2 LIMCH1 LIN7B LIN9 LIPE LIPJ LLGL2 LOC102724594 LONRF3 LOXHD1 LPA LPAR1 LPAR3 LPO LRCH4 LRRC37A3 LRRC7 LRRC8C LRRN2 LRSAM1 LSR LTN1 LTV1 LUC7L2 LUM LVRN LYAR LYSMD4 LYST LZTFL1 LZTS3 MAGI3 MALRD1 MAML3 MAP1B MAP1LC3C MAP2K6 MAP3K13 MAP3K14 MAP3K19 MAP3K9 MAP6 MAPK11 MAPK1IP1L MAPK4 MAPK9 MAPT MARCHF6 MARCHF9 MARS1 MAS1 MASP1 MASP2 MAST4 MAU2 MBD5 MC1R MCOLN1 MDGA2 MED1 MED12L MED28 MEGF10 MEI1 MEIKIN MEIOSIN METTL17 METTL26 MFAP4 MGA MGST2 MIA2 MICAL3 MICALL2 MID1 MIGA1 MINAR1 MINK1 MISP MKKS MLIP MLXIP MNDA MORF4L1 MRC2 MROH7 MRPL20 MS4A3 MSH6 MT4 MTCH2 MTF1 MTMR12 MTMR4 MTMR7 MTNR1B MTO1 MTOR MTR MTSS1 MTX3 MUC16 MUC17 MUC19 MUC5B MUSK MX1 MYBL2 MYCBP2 MYCBPAP MYH1 MYH10 MYH11 MYH13 MYH3 MYH7B MYO15A MYO16 MYO18A MYO1D MYO1E MYO1H MYO5C MYO7B MYOT MYT1 N4BP2 N4BP2L2 NAAA NAALAD2 NAALADL2 NACA NACAD NACC1 NADSYN1 NALCN NAPG NASP NAV2 NBEA NCAPD3 NCKAP5 NCOA3 NCOR2 NCR2 NDRG1 NDUFAB1 NDUFAF6 NDUFB8 NEB NECAB2 NELFA NET1 NEUROD1 NEUROD2 NFE2L1 NFXL1 NHLRC2 NIPAL3 NIPBL NIT1 NLGN1 NLRP1 NLRP5 NLRP6 NLRX1 NOBOX NOS1 NOTCH1 NPBWR2 NPIPB15 NR1D1 NR2E3 NR4A1 NRAP NRBP1 NRG1 NRXN1 NSD3 NSMF NSUN7 NTN1 NTSR2 NUAK2 NUDT8 NUTM2A NWD2 NXPH2 OAS3 OCA2 OCSTAMP ODAD2 OLFM1 OLIG3 OPRK1 OR11H4 OR1D2 OR1E1 OR1N1 OR2A5 OR2L13 OR2T34 OR2Y1 OR4C3 OR4P4 OR51E1 OR51L1 OR51M1 OR52E4 OR5A1 OR6C4 OR6C76 OR6J1 OR6K6 OR6X1 OR9G1 OR9G9 OSM OSR2 OTUD3 OVCH2 P2RX5 P2RX7 P2RY10 PABPC1L PACC1 PACSIN3 PALM2AKAP2 PAPOLA PAPPA2 PAQR4 PAQR6 PAQR8 PARN PARP11 PASK PATJ PAXIP1 PBRM1 PC PCDH1 PCDH12 PCDH15 PCDH18 PCDHGB5 PCDHGB7 PCK2 PCLAF PCLO PCSK5 PDE11A PDE1C PDE4A PDE4D PDGFRA PDIA4 PDLIM2 PDLIM7 PDS5B PDZD8 PEG10 PER1 PEX1 PEX11A PEX19 PFAS PFDN1 PFKL PFKM PGK2 PGM2L1 PHAF1 PHC2 PHF3 PHLDB2 PHOSPHO2 PHOX2B PHTF2 PI4KA PICALM PIEZO2 PIF1 PIGR PIK3C2A PIK3C3 PIK3R5 PIKFYVE PIP4K2B PIP5K1C PIP5KL1 PIPOX PITPNM2 PJVK PKD1 PKHD1 PKM PKNOX1 PLA2G4E PLA2R1 PLBD2 PLCE1 PLCH1 PLCH2 PLD1 PLD5 PLEKHD1 PLK1 PLPPR4 PLXNA3 PLXNB2 PMEL PMEPA1 PMF1 PMFBP1 PMPCA PNP PNPLA6 POFUT4 POLD1 POLE POLM POLR1A POLR1F POLR2D POLRMT POMK POU2F2 POU6F2 PPP1R13L PPP1R15A PPP1R26 PPP1R27 PPP2R3A PPP2R5D PRAC1 PRAG1 PRAMEF19 PRCP PRDM12 PRDX1 PRKCG PRKCH PRLHR PRODH PROK1 PRR36 PRR7 PRRT4 PSAP PSD PSG11 PSG3 PSMB10 PSMD1 PSMD3 PSMG2 PSMG3 PTBP1 PTCD1 PTGER2 PTGER3 PTGES2 PTGIS PTK2 PTPDC1 PTPN13 PTPN14 PTPN23 PTPN5 PTPRB PTPRE PTPRN PTPRN2 PTPRS PTPRU PTRH1 PWWP2A PXDN PXDNL QRICH2 RAB10 RAB11FIP3 RAB44 RANBP2 RAP1GAP2 RASSF4 RBL1 RBM34 RBMY1A1 RBMY1B RBMY1D RBP1 RCN2 RCOR2 RECQL RELL1 RELN REPIN1 REPS1 RERE RFX1 RGPD2 RHOH RHOJ RIF1 RILPL1 RIMS1 RIMS2 RIPOR2 RLIM RMDN1 RMDN2 RNF111 RNF112 RNF123 RNF213 RNLS ROBO4 ROCK2 ROR1 RORA RORB RORC RP1 RPRM RPS6KA5 RPS6KL1 RRBP1 RSBN1 RSPH1 RSPH3 RTL1 RTN4RL2 RTP1 RUNDC3B RUSC1 RWDD2A RYR1 RYR2 SACK1B SACM1L SALL4 SAMD7 SAMD9L SARS2 SASH3 SATB1 SAXO2 SBNO2 SCAF1 SCARA3 SCARA5 SCARF2 SCFD2 SCG2 SCIMP SCLY SCMH1 SCN11A SCN2A SCN8A SCN9A SCT SCUBE3 SDK2 SDR42E1 SEC14L5 SEC63 SELENOI SELENOO SEMA4C SEMA4F SEMA6A SEMA6D SEPTIN2 SEPTIN4 SERAC1 SERINC4 SERPINA9 SERPINB8 SERPINB9 SETD1A SETX SGMS1 SGO2 SH2D3C SHC3 SHROOM3 SI SIDT2 SIK1 SIPA1L2 SIX2 SLAIN1 SLAIN2 SLC12A5 SLC12A7 SLC12A9 SLC13A3 SLC13A4 SLC15A4 SLC1A1 SLC1A6 SLC1A7 SLC22A31 SLC25A22 SLC25A24 SLC27A1 SLC27A6 SLC2A13 SLC32A1 SLC37A3 SLC38A6 SLC39A2 SLC40A1 SLC45A4 SLC47A1 SLC4A5 SLC4A7 SLC5A9 SLC6A12 SLC6A13 SLC6A18 SLC75A1 SLC7A10 SLC8A1 SLC9A9 SLC9B1 SLCO3A1 SLITRK2 SLITRK4 SLITRK5 SLITRK6 SLMAP SMAD4 SMARCC1 SMC4 SMG9 SMIM19 SMIM43 SNRNP200 SNRNP27 SNTG2 SNX9 SORBS1 SORBS3 SORCS3 SOX11 SOX17 SOX30 SOX5 SOX9 SP100 SP7 SPAG8 SPARCL1 SPATA20 SPATA31C1 SPATA31E1 SPG11 SPPL2A SPPL2C SPRTN SPTB SPTBN2 SPTBN4 SRA1 SRCAP SRRM2 SSC5D SSH3 SSTR1 ST14 STAB2 STAMBPL1 STARD3 STAT4 STEAP3 STIP1 STK10 STK17A STON1-GTF2A1L STON2 SULT1B1 SUN2 SUPV3L1 SUSD2 SVOP SYK SYNE1 SYNE2 SYNPO2 SYT12 SYTL1 SYTL2 SZT2 TACC2 TAF1L TAF4B TAF5 TANC2 TAS1R1 TAS2R1 TAT TAX1BP1 TBCD TBL3 TBR1 TBXAS1 TCEAL4 TCERG1 TCERG1L TCFL5 TCL1A TCTN3 TDRD1 TDRD3 TDRD6 TENM1 TENM4 TEP1 TERB1 TES TEX10 TEX14 TFCP2L1 TFPI TGDS THBS2 THRAP3 THRB TIA1 TICRR TIGD5 TIMELESS TIMM50 TJAP1 TK2 TLE1 TLE6 TLR6 TMCC3 TMCO4 TMEFF2 TMEM116 TMEM121B TMEM123 TMEM132C TMEM132E TMEM174 TMEM178B TMEM259 TMEM44 TMEM63C TMEM64 TMEM65 TMPRSS3 TNFRSF10B TNFRSF6B TNK2 TNP2 TOMM34 TOP2B TOP3B TOX2 TP53BP2 TP53INP1 TPM1 TPMT TPRN TPX2 TRAF5 TRAPPC9 TRERF1 TRIM3 TRIM63 TRIM71 TRMT13 TRMT61A TRPC1 TRPC4 TRPM2 TRPM4 TRPM6 TRPV3 TRPV6 TRRAP TSC1 TSFM TSHR TSHZ2 TSPAN17 TSPOAP1 TTC21B TTC28 TTC39C TTC6 TTN TTPA TTYH3 TUBA1A TUBA3E TUBB8B TUBGCP2 TUFT1 TXLNB TXNDC2 TYR TYRP1 U2AF1 UACA UBALD1 UBASH3A UBE2J2 UBQLN2 UHMK1 ULK2 UMODL1 UNC13B UNC5A UNC5B UNC5CL UNC5D UNCX URB1 URI1 USH2A USP13 USP17L1 USP32 USP34 USP44 USP49 USP53 USP54 UTP20 UTP3 UTP6 UTRN UTY UVSSA VANGL2 VCAN VCL VCPKMT VGLL1 VIL1 VIPR2 VIRMA VIT VPS13B VPS18 VPS35 VPS37C VSIR VWA3A VWDE WAPL WASHC5 WDR11 WDR20 WDSUB1 WHRN WIPI2 WIZ WNK1 WNK2 WNT16 WRAP73 WRN XDH XIRP2 YTHDC2 ZAN ZAP70 ZBED6 ZBTB11 ZBTB21 ZBTB39 ZBTB47 ZBTB5 ZC3H12C ZC3H7B ZC3HAV1L ZCCHC14 ZCCHC2 ZDHHC3 ZEB1 ZEB2 ZFHX2 ZFHX3 ZFP64 ZFYVE16 ZMYM5 ZMYND15 ZNF112 ZNF124 ZNF184 ZNF2 ZNF213 ZNF230 ZNF236 ZNF343 ZNF385D ZNF41 ZNF414 ZNF423 ZNF460 ZNF462 ZNF517 ZNF529 ZNF532 ZNF536 ZNF565 ZNF587 ZNF607 ZNF608 ZNF611 ZNF639 ZNF652 ZNF687 ZNF699 ZNF700 ZNF740 ZNF76 ZNF761 ZNF765-ZNF761 ZNF800 ZNF816 ZNF835 ZNFX1 ZSCAN2 ZSCAN26 ZSCAN5C ZYG11A
